Paper: PMC6331342
Gene lists read by software from the paper's tables and supplementary files (Rummagene). Names were converted to human gene symbols, whatever the organism studied; row order is not kept.

Column: mmc2.xlsx-SUP_Table_3_-_OLD-Unnamed_2
Caption: process (Table 1). ETC proteins were the most differentially expressed between these two subgroups (**Table S2**)  Table S2. List of Metabolic Proteins Differentially Expressed in High- and Low-OXPHOS HGSOCs, Related to Figure 1List of proteins differentially expressed in high- and low-OXPHOS HGSOC, derived from Possemato et al. (2011) and analyzed in Figure 1. Proteins are named by uniprot and gene symbols. p values are calculated from Mann-Whitney test, adjusted p value is from Benjamini-Hochberg procedure to account for multiple comparison testing. Fold change: ratio between the mean of the high-OXPHOS tumors (N = 74) and the mean of low-OXPHOS (N = 53) tumors
Genes (121): ABAT, ABHD11, ACAA1, ACADVL, ACAT1, ACO2, ACSL4, AK2, AKR1A1, ALDH5A1, ALDH6A1, ALDH7A1, APEH, ASAH1, ASS1, ATP1A1, ATP1B3, ATP5F1A, ATP5F1B, ATP5F1C, ATP5MF, ATP5MG, ATP5PB, ATP5PD, ATP5PO, BLVRB, CKMT1A, CKMT1B, CLIC6, CNDP2, COX5A, COX5B, CPT2, CTPS2, CYB5R1, CYC1, CYCS, DBT, DDOST, DECR1, DHRS4, DLAT, DLD, DLST, ECHS1, EPHX1, ETFA, ETFB, FH, GALE, GART, GBE1, GFUS, GLB1, GLUD1, GOT2, GPD2, GPX1, GRHPR, GSR, GSTK1, GSTO1, HADH, HADHA, HADHB, HEXB, HIBADH, HSD17B10, HSD17B4, HSD17B8, IDH1, IDH2, IDH3A, IDH3B, IDH3G, IMPA1, LTA4H, LYPLA1, MAT2B, MCCC1, MCCC2, MDH1, MDH2, MGST3, MMUT, NDUFA5, NDUFA8, NDUFB10, NDUFS1, NDUFS2, NDUFS3, NDUFV1, NIT2, OGDH, PDHA1, PDHB, PFKL, PGK1, PGM2, PPA1, PPA2, PRDX1, PRDX3, PRDX6, PTGS1, RDH13, SCP2, SDHA, SDHB, SLC25A11, SLC25A3, SLC25A5, SLC34A2, SPR, SUCLG1, SUCLG2, TPI1, UQCRC1, UQCRFS1, VDAC1, VDAC3

Column: mmc2.xlsx-SUP_Table_3_-_OLD-Unnamed_8
Genes (121): ABCD3, ABHD10, ACBD3, ACO1, ACOT9, ACY1, ADH5, AGL, AHCY, AHCYL1, AK1, AK3, AKR1B10, ALDH18A1, ALDH1A2, ALDH2, ALDH3A2, ALDH4A1, ALDH9A1, ALDOC, APRT, ASNS, ASRGL1, ATIC, ATP1B1, ATP2A2, ATP2B4, ATP6V1A, ATP6V1E1, BCAT2, BPNT1, CBR1, CDIPT, CLIC1, COASY, CP, CPOX, CRYZ, CS, CYB5R3, CYBA, DDAH2, DDT, DUT, ECH1, ENO1, FAH, FDXR, FLAD1, FOLR1, GAA, GALK1, GAPDH, GATM, GCSH, GMDS, GMPPB, GNPDA1, GOT1, GSTP1, H6PD, HACL2, HK1, HMGCL, HPRT1, HSD17B11, IMPDH2, ITPR3, KCTD12, LBR, LDHA, MBOAT7, MPI, MPO, NAGK, NAT10, NDUFA10, NDUFA9, NME3, NNT, NSDHL, NUDT21, NUDT5, PAICS, PCBD1, PCK2, PFKP, PGD, PGM1, PHGDH, PIP4K2C, PMVK, PNPO, POR, PPCS, PRDX5, PTGIS, PYGB, QDPR, RDH11, SCCPDH, SFXN1, SGPL1, SLC25A1, SLC25A12, SLC25A13, SLC25A24, SLC25A4, SLC2A1, SLC44A2, SOD2, SORD, SUCLA2, TF, TKT, UGDH, UGP2, UMPS, UQCRB, UQCRC2, VDAC2

Column: mmc2.xlsx-SUP_Table_3_-_OLD-Unnamed_14
Genes (121): AASDHPPT, ABCF1, ACAA2, ACAD9, ACAT2, ACLY, ACOT7, ACOX1, ACSF2, ACSL1, ADK, ADSS2, AKR1B1, AKR1C3, AKR7A2, ALDH16A1, ALDH1A1, ALDH1B1, ALDOA, ATP6V1B1, ATP6V1B2, B4GALT1, BCAT1, BDH2, BLVRA, CA1, CA2, CA9, CAD, CAT, CHI3L1, CKB, CLIC4, CMBL, CNP, CPT1A, CYB5A, CYBB, CYP2S1, CYP4X1, DDAH1, DPYSL2, DPYSL3, ENO2, ESD, FAHD1, FBP1, FCSK, FDPS, FUCA1, G6PD, GALM, GANAB, GCLM, GET3, GFPT1, GGH, GLO1, GLUL, GMPR, GMPS, GSS, GSTM3, GUSB, GYS1, HK2, HMOX1, HSD17B12, HSDL2, IAH1, ISYNA1, LDHB, LPCAT1, LYZ, MAOB, MAT2A, ME2, MGST1, NFS1, NNMT, NQO1, NT5C2, NT5E, OAS1, OAS2, OAS3, OAT, OXCT1, PAPSS1, PCYOX1, PDXK, PFAS, PFKM, PGAM1, PGLS, PGM3, PIGS, PLD3, POFUT1, PON1, PON2, PRDX2, PRDX4, PTGR1, QPRT, SEPHS1, SFXN3, SHMT1, SHMT2, SIAE, SLC16A1, SLC4A1, SMS, SOD1, SRM, TALDO1, TAP1, TKTL1, TST, TYMP, UROD

Column: mmc2.xlsx-Supp_TABLE_2-Unnamed_2
Genes (363): AASDHPPT, ABAT, ABCD3, ABCF1, ABHD10, ABHD11, ACAA1, ACAA2, ACAD9, ACADVL, ACAT1, ACAT2, ACBD3, ACLY, ACO1, ACO2, ACOT7, ACOT9, ACOX1, ACSF2, ACSL1, ACSL4, ACY1, ADH5, ADK, ADSS2, AGL, AHCY, AHCYL1, AK1, AK2, AK3, AKR1A1, AKR1B1, AKR1B10, AKR1C3, AKR7A2, ALDH16A1, ALDH18A1, ALDH1A1, ALDH1A2, ALDH1B1, ALDH2, ALDH3A2, ALDH4A1, ALDH5A1, ALDH6A1, ALDH7A1, ALDH9A1, ALDOA, ALDOC, APEH, APRT, ASAH1, ASNS, ASRGL1, ASS1, ATIC, ATP1A1, ATP1B1, ATP1B3, ATP2A2, ATP2B4, ATP5F1A, ATP5F1B, ATP5F1C, ATP5MF, ATP5MG, ATP5PB, ATP5PD, ATP5PO, ATP6V1A, ATP6V1B1, ATP6V1B2, ATP6V1E1, B4GALT1, BCAT1, BCAT2, BDH2, BLVRA, BLVRB, BPNT1, CA1, CA2, CA9, CAD, CAT, CBR1, CDIPT, CHI3L1, CKB, CKMT1A, CKMT1B, CLIC1, CLIC4, CLIC6, CMBL, CNDP2, CNP, COASY, COX5A, COX5B, CP, CPOX, CPT1A, CPT2, CRYZ, CS, CTPS2, CYB5A, CYB5R1, CYB5R3, CYBA, CYBB, CYC1, CYCS, CYP2S1, CYP4X1, DBT, DDAH1, DDAH2, DDOST, DDT, DECR1, DHRS4, DLAT, DLD, DLST, DPYSL2, DPYSL3, DUT, ECH1, ECHS1, ENO1, ENO2, EPHX1, ESD, ETFA, ETFB, FAH, FAHD1, FBP1, FCSK, FDPS, FDXR, FH, FLAD1, FOLR1, FUCA1, G6PD, GAA, GALE, GALK1, GALM, GANAB, GAPDH, GART, GATM, GBE1, GCLM, GCSH, GET3, GFPT1, GFUS, GGH, GLB1, GLO1, GLUD1, GLUL, GMDS, GMPPB, GMPR, GMPS, GNPDA1, GOT1, GOT2, GPD2, GPX1, GRHPR, GSR, GSS, GSTK1, GSTM3, GSTO1, GSTP1, GUSB, GYS1, H6PD, HACL2, HADH, HADHA, HADHB, HEXB, HIBADH, HK1, HK2, HMGCL, HMOX1, HPRT1, HSD17B10, HSD17B11, HSD17B12, HSD17B4, HSD17B8, HSDL2, IAH1, IDH1, IDH2, IDH3A, IDH3B, IDH3G, IMPA1, IMPDH2, ISYNA1, ITPR3, KCTD12, LBR, LDHA, LDHB, LPCAT1, LTA4H, LYPLA1, LYZ, MAOB, MAT2A, MAT2B, MBOAT7, MCCC1, MCCC2, MDH1, MDH2, ME2, MGST1, MGST3, MMUT, MPI, MPO, NAGK, NAT10, NDUFA10, NDUFA5, NDUFA8, NDUFA9, NDUFB10, NDUFS1, NDUFS2, NDUFS3, NDUFV1, NFS1, NIT2, NME3, NNMT, NNT, NQO1, NSDHL, NT5C2, NT5E, NUDT21, NUDT5, OAS1, OAS2, OAS3, OAT, OGDH, OXCT1, PAICS, PAPSS1, PCBD1, PCK2, PCYOX1, PDHA1, PDHB, PDXK, PFAS, PFKL, PFKM, PFKP, PGAM1, PGD, PGK1, PGLS, PGM1, PGM2, PGM3, PHGDH, PIGS, PIP4K2C, PLD3, PMVK, PNPO, POFUT1, PON1, PON2, POR, PPA1, PPA2, PPCS, PRDX1, PRDX2, PRDX3, PRDX4, PRDX5, PRDX6, PTGIS, PTGR1, PTGS1, PYGB, QDPR, QPRT, RDH11, RDH13, SCCPDH, SCP2, SDHA, SDHB, SEPHS1, SFXN1, SFXN3, SGPL1, SHMT1, SHMT2, SIAE, SLC16A1, SLC25A1, SLC25A11, SLC25A12, SLC25A13, SLC25A24, SLC25A3, SLC25A4, SLC25A5, SLC2A1, SLC34A2, SLC44A2, SLC4A1, SMS, SOD1, SOD2, SORD, SPR, SRM, SUCLA2, SUCLG1, SUCLG2, TALDO1, TAP1, TF, TKT, TKTL1, TPI1, TST, TYMP, UGDH, UGP2, UMPS, UQCRB, UQCRC1, UQCRC2, UQCRFS1, UROD, VDAC1, VDAC2, VDAC3
